Paper: PMC11760581
Source: Rummagene, which extracts columns of genes from supplementary tables. Genes are given as human symbols even where the study used another organism, and not in the table's order.

Column: pone.0317343.s007.xlsx-markers_all_clusters_0_3res-gene
Genes (528): B2M, ERBIN, USP1, H3-3B, PPP1R12A, HMGCS1, LPCAT2, FKBP5, SCIN, HMMR, GBP5, CHD1, PTPRC, DCSTAMP, LBR, B4GALT6, NCR1, GZMK, ROCK1, CYBB, EPB41, ATAD2, KIF15, CCL8, RTN4, TMEM123, PKIB, PICALM, MT-CO2, KAT6A, KIT, RAB8B, CD2, CCR7, VMO1, PLXNC1, TREM1, FMO1, MAP3K1, TYMS, USP15, TUBB4B, FNDC3B, IL33R, RHEX, COLEC12, MPEG1, RRM2, EMB, RAB9A, LCP2, LYZ, SDAD1, ITGAE, EZR, ITM2B, ISG15, ZNFX1, RPL13A, KCTD12, FABP5, COBLL1, SLC15A4, FLT3, WSB1, XPO6, CD3D, ELL2, LMNB1, TMSB4X, KPNA3, GDI2, NIBAN1, PXK, TSC22D1, CXCL10, PCF11, SKIL, RPLP0, GOLGA4, SPP1, PLCB4, PSIP1, MCTP1, AKAP9, IDO1, ATM, JAK1, KDM7A, KLHL2, EGR1, LIMCH1, CCRL2, IFI27, CAST, SMARCA5, CST3, CLINT1, LITAF, S100A11, RASGRP1, TNIP1, RESF1, KIAA0232, DSP, BCL2A1, KIF20B, PLAU, BBS7, SEPTIN7, DOCK10, CCR5, KLRB1, MACF1, NANS, EPB41L2, SWAP70, RIPOR2, RET, NRIP1, PHACTR2, YWHAB, SNX10, BAZ1A, SRRM2, LYST, TACC1, CENPF, CCL3, LUC7L3, NR4A3, IFIT5, RPS25, VNN1, EEF1A1, LAMP1, TBC1D9, KTN1, ASPM, TMEM154, CD81, RPL9, TRPM2, RCSD1, MTARC1, PRKCB, RGS2, TMEM140, SLFN5, APPL1, JUNB, MARCKS, FNBP1, MSMO1, MYCBP2, LYN, CASS4, VPS13A, RBBP6, GLS, PAFAH2, GIMAP7, RBM25, BAZ2B, TBC1D4, DUSP1, P2RY13, DSE, IGF2, UPB1, ITGB1, CLEC5A, CD3E, CCL5, CLCA2, H2AZ1, FOXP1, PIGR, DDX17, BASP1, CPVL, CTSD, SGO2, PCLAF, BHLHE41, RAB32, IRAG2, GPR183, TXNIP, REL, MMP1, P2RY10, NT5C3A, HERC6, DDX3X, EMP1, MYH9, GCSAM, SETX, MT-ATP6, JAK2, FSCN1, APOE, PDZD8, GLIPR1, YTHDC1, ATOSA, C1QB, PIK3R1, MPHOSPH8, TOP2A, NCAPG, HLA-DMB, P2RY14, MATR3, KMT2E, CCDC88A, TFRC, RAD21, PARP14, GOLGB1, ITPRID2, FTL, TUBA1C, KCNJ15, TMPO, ARL6IP5, NUSAP1, NRIP3, SAMD9, RHOH, FEM1C, NSD3, S100P, LRRK1, MT-ND3, SGK1, PRKACB, EEF1B2, NFKBIZ, CENPE, LPIN1, TUBB, IVNS1ABP, MT-ND2, F2R, RRBP1, BOD1L1, CFLAR, TMEM14C, RAPGEF6, RALA, HMGB2, MRC1, ITGAX, PELI1, REEP5, ANLN, ANXA1, KMT2C, DDX5, PLSCR1, ARHGEF3, ADD3, PIAS1, ALDH1A1, CREBBP, FYTTD1, SQSTM1, MX1, ANKRD12, HMGB1, HCAR1, CD3G, STK4, KNL1, KLRK1, PLA2G7, CXCL11, TNFSF14, LGMN, SERP1, CYTIP, CXCR6, TPX2, SQLE, KMT2A, LAPTM4A, ZBTB38, ETV3, SMC3, MARCO, CTSS, SMCHD1, BIRC3, LMO4, EVI2B, SPAG9, CD83, PRRC2C, ACSL4, USP32, SPECC1, CXCL16, SAMSN1, SPEN, S100A4, KIF11, NUB1, STK17A, MT-ND1, IL6R, MAP4K4, JAML, RPS3A, ARHGDIB, NFKB1, PRKAG2, RPL5, RNF130, LGALS3, PIK3AP1, RPS6, GLCCI1, VIM, ETS2, GZMA, CTSW, CLK4, ARHGEF12, TFF3, CD36, ANKRD11, TUT7, FCER1G, ARID4B, CXCL8, LTC4S, H2BC21, MARCHF7, SAT1, RPS12, CD8A, SYNE1, RPL24, INPP4B, SCPEP1, TANK, TPT1, CTSZ, NIPBL, MCL1, KIF21A, CREBRF, FGL2, ABCA9, CD40LG, AZIN1, MIS18BP1, CLIP1, IQGAP2, SSH2, WNK1, ATP11B, HMGCR, SORL1, IFI30, SERPINB9, UBB, IRF2, ANXA2, CD74, PRDX1, H2AZ2, HOPX, GPNMB, SH3BGRL, CASP3, DNAJC13, ITSN2, STK17B, CLIC2, RAB27B, PDE4B, SIPA1L1, EIF1, SRGN, RAPGEF2, CTSC, CCNI, SLC18A2, CALM2, GBP6, LAMP3, MARCKSL1, IGSF6, CD68, ITGA7, CHD2, NFKBIA, HNRNPA2B1, HSP90B1, GCSAML, ZFP36L1, ADGRE1, CHD3, KIF2A, RGS13, SBSPON, WIPF1, IL1RN, RIGI, EPSTI1, DEK, ANTXR2, KIF23, ARL6IP1, BAZ1B, PRC1, STAT1, ACOD1, TYROBP, MYO5A, CD163, NUCLEOLIN, PRNP, NAP1L1, IFIH1, PSAP, FYB1, CTSB, PCNX1, PM20D2, ZNF292, STXBP5, CEP350, DENND11, IFIT2, C4BPA, GADD45A, CD274, BTK, SLA, MT-CO1, RGS1, MIER1, SH3KBP1, BMP2K, GATA2, KLRD1, CCNL1, CXCL1, JMJD1C, SF3B1, RACK1, TFEC, PNISR, N4BP1, HDC, MXD1, CYP51A1, CADM1, AHNAK, RRP1B, ITGA4, GASK1B, CD47, OSTF1, SMC4, RPL14, LCP1, PHF3, AKAP13, IFIT3, ITGA1, SOD2, MITF, RPL7, SAMD9L, ABCC5, TAGAP, ATP2B1, LONRF3, HSP90AA1, CLEC4E, CCDC50, DDX60L, TNFAIP6, GNPTAB, SON, SCGB1A1, MT-ND5, ETS1, BTG1, RNF213, SEL1L3, MS4A2, ATRX, NUDT4, PLEK, NABP1, IL1B, G0S2, FTH1, CD55, GPAT4, GADD45B, RBPJ, BPTF, NUCKS1, HPGDS, ALCAM, CSF3R, FCER1A, SELL, SLC26A3, CYP7A1, TOP2B, ZBTB10, MSR1, HERC5, CRISPLD2, TRIB1, FOS, KLF6, AOAH, NFAT5, PTGS1

Column: pone.0317343.s007.xlsx-markers_Cell_Types-gene
Genes (333): KIT, IQGAP2, STXBP5, ZNFX1, LGALS3, NAP1L1, PSAP, CALM2, NUSAP1, LIMCH1, CTSS, LAMP1, HMMR, MX1, SH3BGRL, PTGS1, CCRL2, JMJD1C, RPL7, CEP350, RPL14, RPL5, CLINT1, RACK1, CCL5, LGMN, SETX, LTC4S, CXCL8, BTG1, KMT2A, KLRK1, CXCL10, HCAR1, DDX3X, KNL1, CYBA, BPTF, SRGN, S100A4, H2AZ2, BBS7, LPCAT2, SQSTM1, B4GALT6, CLCA2, CENPF, TXNIP, TFRC, ARL6IP1, ANXA2, IFIT2, IFI27, FTH1, CYP51A1, IFIT5, EVI2B, IFIT3, CCR7, CASP3, PM20D2, HSP90AA1, ARHGEF12, NUB1, SAT1, TMSB4X, TUBB, LMO4, ISG15, RPS25, PLSCR1, DSE, SELL, RPL9, CTSC, PKIB, ZFP36L1, ETS1, ITGB1, RPS12, RPL13A, CLIC2, CENPE, CD3G, RIGI, CD3E, LPIN1, MT-ND1, LYZ, NRIP3, TFF3, SPECC1, CD74, HPGDS, FYB1, HDC, REEP5, INPP4B, PRKAG2, IL1RN, CYBB, PRKCB, SYNE1, CPVL, ARL6IP5, STK17B, HMGB1, TMEM140, PLCB4, RRM2, SPP1, TNIP1, ITGA7, IFIH1, MT-CO2, FGL2, MT-ND5, SKIL, ATRX, ACSL4, TREM1, IFI6, AHNAK, HERC6, BAZ2B, FTL, CD2, ZNF292, KLRB1, BTK, PLXNC1, CCDC88A, OLR1, CD8A, PTPRC, LCP1, GOLGB1, TUBB4B, DOCK10, SERP1, GZMK, HNRNPA2B1, MT-ND2, APOE, CD55, KIF15, MTARC1, RNASE6, GPR183, MYH9, IRAG2, HSD11B1, GBP6, EEF1B2, C1QB, MSMO1, CXCR6, ANLN, LYN, MYCBP2, FOXP1, MAP4K4, NCAPG, UCP2, ITGA4, VNN1, CD83, CCR5, USP1, GATA2, RRP1B, VMO1, MSR1, IL33R, CSF3R, MT-ND3, BHLHE41, EEF1A1, IGF2, GZMA, ASPM, SQLE, MARCO, STAT1, EPB41L2, TPX2, KTN1, FMO1, RGS1, SEPTIN7, VPS13A, SOD2, KIF21A, NUCKS1, ETS2, JAML, RBBP6, SBSPON, PRKACB, SON, PAFAH2, RALA, PLEK, SLC18A2, CD3D, TMEM123, TNFAIP6, MITF, S100P, MS4A2, CXCL1, LMNB1, MT-ATP6, DEK, S100A11, CD36, RGS2, PRDX1, SCGB1A1, IGSF6, TRIB1, CLEC4E, FKBP5, RAB32, DUSP1, CST3, TYROBP, ALDH1A1, LAMP3, SH3KBP1, GCSAML, KIF20B, GNPTAB, SMC4, GBP5, MRC1, SGO2, RPS6, KIF23, HMGCR, SLFN5, SAMD9, HMGB2, RAPGEF2, EZR, SNX10, TBC1D9, C4BPA, LAPTM4A, C1QC, RAD21, ITGAE, RHEX, NFKBIA, RAB27B, PCLAF, RAB8B, FCER1G, COBLL1, SAMD9L, ABCA9, GIMAP7, TACC1, BIRC3, HMGCS1, KIF11, VIM, SDAD1, CYP7A1, TMPO, FNBP1, JAK1, PSIP1, CTSB, NANS, HLA-DMB, GASK1B, SLC26A3, CHD3, NUCLEOLIN, RPL24, FSCN1, HOPX, ITM2B, IVNS1ABP, TYMS, SAMSN1, TOP2A, ITPRID2, FCER1A, RESF1, ATAD2, GDI2, CXCL16, H2AZ1, IDO1, ANXA1, CD68, SCIN, ACTG1, MIS18BP1, DSP, SERPINB1, CTSD, CLIP1, RPS3A, RGS13, MACF1, WIPF1, TPT1, AKAP9, MCTP1, MATR3, NR4A3, FABP5, ACOD1, CD163, IL1B, ATM, SMCHD1, LITAF, GADD45A, PRC1, TSC22D1, GPNMB, LTA4H, PDZD8, PIGR, KLF6, ANKRD12, CTSZ, RET, F2R

Column: pone.0317343.s008.xlsx-alt_sample_handl_4_HIVEs-gene
Genes (337): C1QB, SON, STAT1, LGALS1, STK17B, ETS1, PIK3AP1, PPP1CB, FCER1G, SH3BGRL, CXCL11, MAP4K4, PSIP1, CD74, SQSTM1, CCL24, SAMD9, TOP1, IFI27, TALDO1, CXCL1, BASP1, CYP7A1, TPM4, TRIO, NAV1, SAMSN1, SOD2, LITAF, PTPRC, CD81, CD2, LPCAT2, GCSAM, DDX5, RAB9A, ITGA4, PRRC2C, PKIB, PLBD1, BTK, FSCN1, KPNA3, RPL37, CST3, NPC2, RASSF3, DAB2, CXCL16, REL, CFLAR, USP47, BAZ2B, C19orf33, RPL24, DDX3X, CXCL8, LAPTM4B, WIPF1, EEF1B2, RPL35A, MSR1, MRC1, SEPTIN7, EPB41L2, HDC, DSE, PIP4K2A, LBR, MT-ATP6, PTGS1, CLIP1, PLXNC1, RAB8B, CALCOCO2, LSP1, ACOD1, SLC18A2, FKBP5, SREBF2, DNAJC1, HCAR1, CTSS, RPS14, KLRD1, SDAD1, RPL27A, MACF1, PMEPA1, DDX60L, SERP1, JAK1, CD3E, AIM2, VIM, GATA2, APOE, RPS23, KMT2A, RPL13A, ALDH1A1, HSP90AA1, CCR7, LDLR, CD163, TXNIP, ACTB, ROCK1, PLAU, RHEX, HAVCR2, ATM, SERPINB1, GBP5, RAPGEF2, PRDX1, IFI6, DUSP1, KMT2E, TNFSF10, CD83, APPL1, LMO4, RPLP0, TSC22D1, FABP5, LGMN, GPR183, NFKB1, ISG15, EZR, HMGCR, HPGDS, HOPX, ARHGEF12, FGL2, IGSF6, RPL9, RRBP1, TNIP1, SLC38A1, MT-CO1, LYN, MACROH2A1, CEP350, MECR, MCL1, SEMA4D, SNX10, TSPAN33, IGF2, PRKAG2, STK4, GIMAP7, MT-ND2, CD3G, KLRK1, RAB44, ITM2B, ARF6, REEP5, CLINT1, IFIT3, IFIH1, RCSD1, FTH1, CD5L, LGALS3, RESF1, RNASE6, LRRK1, SMCHD1, IFIT2, SYNE1, PLCB4, AKAP9, FTL, CORO1A, CCR5, GADD45B, RPL7, BRD2, FNBP1, CLEC12A, EPSTI1, CYTIP, CTSZ, ZBTB10, SCPEP1, RPL13, RPL5, MSMO1, DEK, CXCR6, GCA, ACSL4, CHD3, CCND1, RPS12, CCDC88A, ANKRD12, KLF6, CD8A, IL1RN, NUB1, CYBB, KTN1, PWP2, EEF1A1, CCRL2, CTSB, BHLHE41, ARL6IP5, GADD45A, LTC4S, RNF130, CLIC2, HNRNPA1, HMGCS1, MT-ND3, HMOX1, ITPRID2, SBSPON, IFI30, SAMD9L, KIF21A, SELL, MARCO, TMF1, STK17A, RET, RALA, LAT, MADD, RRP1B, FCER1A, SPECC1, CXCL10, FOXP1, ZNF292, CD274, RAB27B, CASP3, TSPAN13, BIRC3, C4BPA, S100P, ZFP36L1, TBC1D9, RPL4, RAB31, ITGA7, PLEK, LAMP3, SAT1, BAZ1A, GCSAML, C1QC, AHNAK, IRF8, MSI2, B4GALT6, CLEC4E, SARAF, BCL2A1, GZMA, PSAP, MS4A2, LYZ, RBBP6, SKIL, USP15, NIBAN1, SLC26A3, CTSC, IFIT5, CPNE3, MARCKSL1, LIMCH1, RPL10, PSTPIP1, RGS13, ADGRE1, SRGN, ATP2B1, PPIG, CCL5, ANXA2, GOLGB1, MYCBP2, PRNP, MITF, TMEM140, CCDC50, MTARC1, RPS3A, MT-ND5, ITGB1, IDO1, SERPINB9, BPTF, GBP6, LAMP1, CYP51A1, TMEM123, RPS21, RGS1, HSP90B1, GNPTAB, ANXA1, SH2D1A, MX1, FLT3, TUBA1C, NR4A3, GPNMB, NR3C1, ETV3, NFKBIA, CD84, GLIPR1, BTG1, FYB1, AP1S2, SETX, RIGI, KIT, PM20D2, ZBTB20, LMNB1, MT-ND1, GDI2, LAPTM4A, S100A4, RPL14, RPL10A, CPVL

Column: pone.0317343.s009.xlsx-markers_HIVE_masto_0_1res-gene
Genes (391): CD3E, CEP350, SOD2, F2R, AKAP9, BPTF, IFIT2, CPVL, SCIN, RPL24, CST3, RHEX, CLIC2, CENPE, TACC1, SNX10, KIF15, RBPJ, GNPTAB, KAT6A, IL1RN, EEF1A1, NIPBL, FOXP1, PRKCB, FYB1, DUSP1, CLIP1, MT-CO1, ARHGEF12, SQSTM1, CEP55, ANLN, SPECC1, GASK1B, RPS6, SQLE, SEL1L3, TNIP1, USP1, ITGA1, CDK1, HOPX, MACF1, RESF1, MXD1, TMEM140, IQGAP2, EVI2B, MT-ND3, ARF6, ATM, SMC4, VNN1, RAPGEF2, ASPM, DDX5, CHD3, RPS12, LCP2, TFF3, B4GALT6, ETS1, BTG1, ATAD2, C4BPA, YWHAB, PRNP, GBP5, SLFN5, ZFP36L1, LMNB1, DDX17, TUBB, H2AZ1, PSAP, STXBP5, MS4A2, SPP1, CXCL1, CD55, CNTRL, RAPGEF6, NAP1L1, HLA-DMB, JAML, CCR5, PLSCR1, RPL9, ETS2, KCNJ15, TOP2A, GATA2, ACOD1, PRRC2C, CYTH3, KLF6, ARL4C, CD163, CASP3, RPS3A, RGS2, DSE, CLCA2, CD83, RPL5, DAB2, ITPRID2, IVNS1ABP, RNF213, CD3D, STK4, SAMD9, PHF3, FCER1G, TBC1D9, RET, SAMD9L, PICALM, LCP1, LGMN, ATP11B, RIPOR2, LPIN1, CTSZ, HERC5, MARCO, MPHOSPH8, TPX2, STAT1, ERBIN, VIM, KNL1, PPP1R12A, SGO2, DSP, BRD2, HMGCR, PLCB4, CD2, MITF, NCAPG, CAST, GBP6, RPL13A, ARL6IP5, FGL2, KLRB1, HDC, PRKAG2, GADD45A, LBR, MX1, LYZ, ARL6IP1, JMJD1C, S100P, RCSD1, H2AZ2, RPS25, RRM2, PLXNC1, CXCL10, MT-ND2, RAB8B, BOD1L1, TRIB1, FSCN1, HSP90B1, PCLAF, CD8A, HCAR1, TMEM154, ARHGDIB, SERP1, MYH9, CTSC, ANKRD12, LMO4, GCSAML, MTARC1, DOCK10, CALM2, ADD3, FNBP1, CXCL11, RGS13, PKIB, STK17B, GZMA, NRIP3, SRGN, AKAP13, BHLHE40, DDX3X, ACSL4, ITGAE, ANKRD11, PDZD8, ZNF292, PRC1, HSP90AA1, WIPF1, IDO1, CTSB, FNDC3B, SON, FCER1A, PSIP1, MT-ND1, LYN, CXCL16, CLEC4E, MT-CO2, SLC26A3, GPNMB, SLA, TOP2B, APOE, PAFAH2, SF3B1, TREM1, BCL11B, MSR1, IRAG2, NR4A3, MAP3K1, CXCL8, EPB41, BTK, CCL3, ZBTB38, INPP4B, BBS7, NUB1, TPT1, RAB27B, CD40LG, KIF23, CD3G, KIT, HERC6, GLIPR1, GZMK, CYBB, BIRC3, MT-ATP6, RIGI, CCNL1, CCDC88A, NANS, CSF3R, SEPTIN7, PLEK, HMGB1, SYNE1, NUSAP1, IL33R, RNF13, N4BP1, AHNAK, TNFAIP6, LTC4S, PRKACB, CCR7, CYP7A1, ARHGEF3, MCL1, RAD21, SCGB1A1, ANXA2, CLINT1, DEK, TYROBP, IRF2, EZR, GDI2, PIK3AP1, CYP51A1, CD74, REEP5, BUB1B, TSC22D1, RRP1B, TUBB4B, IGSF6, PNISR, ISG15, CENPF, RBM25, FKBP5, C1QC, SETD2, BAZ1B, NDC80, NUCKS1, LAMP3, RPL7, IGF2, FTH1, MAP4K4, MT-ND5, KMT2E, NSD3, WNK1, TNFSF14, HMMR, MIS18BP1, CCL5, ABCA9, TMPO, LAPTM4A, SDAD1, FTL, LPCAT2, CTSW, KLRD1, JAK1, KLRK1, KIF11, EPB41L2, NIBAN1, BCL2, CCRL2, VMO1, CD36, IFIH1, SKIL, STK17A, KMT2A, TMEM123, COLEC12, GIMAP7, MCTP1, RAB32, RASGRP1, ITGA4, PTPRC, PM20D2, HNRNPA2B1, HPGDS, MRC1, HMGB2, CD81, MATR3, MIER1, SLC18A2, PIGR, HMGCS1, CXCR6, KIF21A, SH3KBP1, SELL, RBBP6, CCNI, GPR183, SAMSN1, ITM2B, SH3BGRL, ZNFX1, SBSPON, MYCBP2, VPS13A, EEF1B2, RRBP1, MSMO1, TXNIP, KMT2C, EMB, S100A4, RGS1, IL1B, DCSTAMP, S100A11, SMCHD1, KIF20B, LIMCH1, TYMS, NFKBIA, KCTD12, COBLL1, RPL14, SETX, RNF130, IFIT3, BHLHE41, ITGB1, PTGS1, LUC7L3, SAT1, BAZ2B

Column: pone.0317343.s009.xlsx-markers_DS_masto_0_1res-gene
Genes (589): SF3B1, UBD, SON, HERC6, S100A10, MARCKSL1, KNL1, NFKB2, HSD11B1, FDPS, BIRC2, CORO1A, SELP, CEP55, PLIN2, PLA2G7, MYL6, KLRK1, YBX1, CTSC, RRBP1, ARF6, NR4A3, RPS26, MT-ND2, CYTH1, CANX, BZW1, CCL8, UBE2C, CDKN1A, FABP5, CD47, ALCAM, EIF1, ZNF608, UBE2Q2, GHITM, AKR1A1, RPS19, TUBB4A, RPS5, BIRC3, MT-CO2, KMT2A, P2RY13, ATM, IL4R, GADD45B, GADD45A, RPL4, CD83, CHD3, SPAG9, GZMK, CASP3, MIS18BP1, BAZ1A, ACTG1, BACH1, GZMA, BTG1, TBC1D9, GM2A, CEP350, LTA4H, COBLL1, ARGLU1, RPL10, YWHAE, TSPO, CYP7A1, BSG, PXK, ACSL4, CYBA, SERPINB9, CENPF, H2AZ2, CD2, YEATS4, CD274, SLPI, STK17B, NIBAN1, UBA52, ANKRD12, CD207, ZBTB38, H1-3, DUSP1, SPART, DTWD1, GCA, LIMCH1, RPL8, LUC7L3, ARHGDIB, IFIH1, HNRNPA2B1, TLR2, LAMP1, LRP10, GCSAML, TXNIP, CLK1, RPS14, RAB24, ANXA1, ABCC5, IFI30, PTGS1, ITGA4, TLR4, RPS11, DBI, RFTN1, BHLHE41, JPT1, PKIB, NFKB1, GTF2A2, BUB1B, TMEM131, EVI2B, RPS8, CLSPN, HMGB1, LCP1, NUCKS1, RPLP0, GNPTAB, CAPG, HNRNPD, LCP2, PCNA, IVNS1ABP, SUPT3H, IL18, NPC2, NSD3, TFEC, TPM4, ACP5, RBL2, JUNB, CAT, MEF2A, DAB2, H3-3B, LMNB1, CTSH, RPL7A, RPS29, PRNP, ISG20, TSPAN33, INPP4B, BMP2K, TRAT1, MACF1, NFE2L2, SOD2, IQGAP2, SUB1, ARPC1B, NRIP1, MITF, MSR1, TACC1, S100A4, CCL24, MT-ND5, USP8, RPL14, TNIP1, SPEF2, NCAPG, IFI6, ITPRID2, ADAP2, RRM2, CENPE, FCER1A, SPP1, DEK, ABCA6, PNRC1, SH3BGRL3, SULT1C4, B2M, PDCD4, STAT5A, HMGB2, MAP4K4, ARHGAP18, MTFR2, LYZ, RPL3, CXCL16, OAT, CTSZ, IRF2, PSME2, SELL, LRRK1, REL, FTL, CYBB, ESCO2, TSC22D1, YPEL3, PLXNC1, PNISR, MARCO, RPL13, CYP51A1, MACROH2A1, FYB1, ETV3, FOS, CCDC88A, PLEKHA1, TMEM14C, PPT1, RHEX, ALDOA, APOE, FAM171A2, CD44, HIRIP3, NANS, RAB8B, IL1B, FSCN1, SELENOP, CALM2, EMILIN2, FYTTD1, ANXA2, CXCL10, SPECC1, TALDO1, RBPJ, PSMA4, HPGDS, RIPOR2, PLCB4, SH3KBP1, RPL17-C18orf32, CEP120, RPL27A, ZNFX1, S100A11, CLEC4E, CD163, ALDH2, CCR7, GATA2, EIF3A, RPS25, SRGN, TCF7L2, EEF1B2, ALOX5AP, P2RY14, SAMD9, LGALS3, CSF3R, CCL3, GPR183, LYN, BHLHE40, NME2, IRAG2, TRPM1, RGS13, PRDX1, SLC18A2, HDC, NUCLEOLIN, RB1CC1, CLEC12A, HCST, EPB41L2, CCND1, VASP, F2R, ITGAX, C1QB, ITGAE, CLIP1, ARHGAP5, SKIL, PLEK, ALOX5, DUT, RRP1B, PRRC2C, NUB1, LBR, FGL2, AMDHD2, CCL5, TPX2, YWHAB, HMMR, BCL2A1, CCNL1, CERT1, SPC25, ZFP36L1, MT-CYB, MS4A2, FTH1, SERPINB1, NCOA7, LIPA, DDX21, SIAH2, NR3C1, RESF1, SYTL3, CD74, CAVIN1, TUBB, KIF2A, GPR33, EEF1A1, HSP90AA1, PEX11A, B4GALT6, CLINT1, IGSF6, GIMAP7, MAP3K14, DDX60, SPARC, DSE, PSIP1, HLA-DMA, SLC49A4, ARL6IP1, VIM, SAMSN1, SYNE4, SLC26A3, UBC, PTPRC, SYNE1, LAMP3, JMJD1C, RPL11, PECAM1, MRC1, SYNE2, PLEKHO1, TPM3, RPS18, MYCBP2, C1QC, EPB41, KIF21A, MT-ATP6, DDIT3, RPL18, ASAP2, ARL6IP5, CXCL9, FCGRT, RPS27A, HSP90AB1, ATP2B1, SGO2, RPS6, LPAR6, GPAT4, S100P, ITGB1, RPL35, CD3E, IQGAP1, TBC1D4, N4BP1, ARHGAP30, MRPL15, KMT2E, ETS1, AKAP9, RPS28, ACTB, WIPF1, ARHGAP11A, CTSD, TTK, HNRNPH1, H1-4, SGK1, STK4, SCPEP1, AFTPH, CHKA, CGA, LPCAT2, LACTB, KLRB1, IFI27, PRC1, GDI2, CXCL14, IER3, RPL28, SMC2, TYMS, CYSTM1, ETHE1, DDX5, RPS7, IL33R, RAPGEF2, CD3G, RGS10, CKB, CORO1B, FNBP4, RPL26, HSP90B1, GUSB, USP1, SH3BGRL, SMC4, ZFP36, UBE2I, RPS6KB2, ATP6V1G1, PABPC1, SLC39A10, TMEM154, IL7R, CST3, GBP6, PRKAG2, CD36, TRIO, OSTF1, MARCKS, KIF20B, SERP1, GSTO1, RNF130, CXCL2, EGLN3, CKAP2L, APPL1, HMGCS1, MT-CO1, SETX, ADD3, TRPM2, CCDC50, WNK1, RPL5, GPNMB, ITM2B, CDC42EP3, IL22RA2, YTHDC1, RPL31, CDK1, PPP1CB, FKBP5, IFIT2, NAGK, RACK1, H2AZ1, RPL29, IL4I1, RASSF4, FNBP1, P2RY10, RAC1, CXCL1, RPL9, CLIC2, EPSTI1, RGS2, RPS12, CXCL8, EZR, PDIA3, PNN, CELF2, SERPINB6, FLT3, RALA, STMN1, GLIPR1, CPVL, ACOD1, RGS1, LMO4, CYTH3, ATP6V1C1, ISG15, CD14, MS4A7, ALDH1A1, BAZ2B, LAPTM4A, TANK, RIGI, FCER1G, C4BPA, CTSS, LIMK2, TREM1, USP47, RPS3A, KIF11, CCRL2, RNASE6, RPL7, SAMD9L, GPCPD1, MYOF, TMEM176B, WARS1, CD63, SMCHD1, RAB31, LTC4S, IRF8, PKM, SHTN1, NDC80, ATP10A, RAB9A, AHNAK, SWAP70, HSPB1, ZNF292, RRAGD, PPA1, PTPN1, NUSAP1, LSP1, KLRD1, LPIN1, MT-CO3, ASPM, IFIT3, SMAP1, RET, SAT1, CD68, SNX10, RPL35A, PTPRE, DOCK10, PSAP, CTSW, STX3, LGALS1, VSIR, EMC4, JAML, KIF15, CTSB, CLEC10A, SMC3, TLN1, SRRM2, NENF, MXD1, RPL15, TOP2A, CD164, IFNGR2, MATR3, HNRNPU, TXN, RBM34, FCAR, RPS20, FOXP1, IDO1, NFKBIA, LTB, RGCC

Column: pone.0317343.s010.xlsx-AM_reclust-gene
Genes (148): TPM4, CYP7A1, KCTD12, CYBA, LAPTM4A, GPCPD1, RPL35A, ACTR3, PDIA3, VIM, SRGN, ACTG1, LYN, LAMB1, CTSS, RPS20, RNASE6, PRDX1, LYZ, WFDC2, IFI27, MT-ND1, MT-ND2, SGMS1, MRC1, UBB, LIMA1, CALR, VASP, ITM2B, RPS24, UCP2, MSN, FCER1G, BZW1, CD163, MSR1, RRBP1, CTSK, MT-CYB, RPL8, HSP90AA1, IFIT2, AHNAK, C4BPA, MT-ND5, CLCA2, CD36, SELL, CD74, S100P, RPL39, ALCAM, EMP1, TYROBP, TPT1, CTSD, ARPC2, C1QB, ITGA7, FTL, HSP90B1, ACTB, MT-ATP6, IFI6, RPL27A, BHLHE41, ARPC3, CAP1, ANXA2, DDX60L, MARCO, B2M, LITAF, GPNMB, MYL12A, MX1, YBX1, TPM3, S100A10, HSP90AB1, PSAP, COLEC12, MPEG1, PLIN2, OLR1, LGMN, ADAM9, TMSB4X, CCDC88A, SCPEP1, RPL26L1, RPS7, C1QC, LRRFIP1, HCFC2, SHTN1, DAB2, TMEM14C, RPS25, LGALS3, ADD3, MT-CO1, RPL9, S100A11, ITGAX, SLC26A3, IQGAP1, MYL6, CYBB, TXN, ATP2B1, NUCKS1, CANX, PRNP, MLANA, NUCLEOLIN, LAPTM5, MT-CO2, FABP5, SAMD9L, LCP1, SOD2, OLFM4, YWHAB, RPL30, OSBPL8, FLT1, CNBP, RPL26, TXNIP, SPP1, CEBPB, RPLP0, CD68, APOE, ATP6V1G1, RNF130, RPL37, CTSZ, MT-ATP8, SLC31A1, CTSB, HSPA5, GOLGA4, RPS8, PTPRC, ALDH1A1

Column: pone.0317343.s010.xlsx-T_cell_reclust-gene
Genes (209): SULT1C4, CLEC4E, ITPR2, GNS, FCER1G, CXCL8, TFRC, RPS19, CPD, LTA4H, INPP4B, KLRB1, MYCBP2, HSP90B1, MACF1, DNASE1L1, LCP1, CYP7A1, STK17B, LYN, EPB41, RPLP0, CTSB, LGALS3, GPCPD1, MSR1, ADAM9, APP, HSD17B11, TYROBP, ANXA4, LAMP1, CD2, ITGA7, GUSB, RNF13, CXCR6, MT-ND2, IFIT5, MPEG1, CTSS, LITAF, RNF213, APOE, LTB, TRAT1, RPS27, GRN, SDCBP, EOMES, LGMN, OLFM4, PIK3AP1, EZR, CD36, RNASE6, TNFSF14, ALDH1A1, RPL30, SOD2, CTSD, HMOX1, RAPGEF6, ITGB1, SHTN1, MTARC1, UCP2, BZW1, CXCL16, GZMA, GZMK, LAPTM4A, TALDO1, ADAP2, KLRK1, AHNAK, ALDH3A2, ATP6AP2, CTSZ, CD160, EEF1B2, ANKRD12, S100A11, RPS12, SCART1, PLBD1, DAB2, RPS10, ID2, CCL5, HOPX, SATB1, LYZ, MYOF, ITM2B, VAV3, KLRF1, MAP3K1, HSD11B1, ITGAE, ALCAM, CD68, MARCO, DPYD, B2M, PLTP, RNF130, ARSB, BAZ2B, ITGA4, SRGN, TPT1, RGCC, PAFAH2, S100A4, FGL2, ETS1, CEBPB, ALDH2, C4BPA, PRDX1, C1QB, RPL9, HCAR1, MT-CYB, FYB1, VIM, EMB, FTH1, EPB41L2, IQGAP1, SH2D1A, NPC2, KLRD1, FABP5, BHLHE41, RPL39, RPL37, ATM, TPM4, RPS23, RPS24, CLEC12A, ADD3, CXCL14, C1QC, SNX10, MT-ND1, PSAP, RPS6, IFI27, SAT1, SETX, CD163, YBX1, FTL, ANXA2, CREG1, COLEC12, CELF2, MITF, IFI6, ACO1, IFIT2, SAMD9L, CTSW, RHEX, RPL26L1, CD164, ACTG1, IGF2, TMSB4X, CD8A, CCDC88A, MT-CO2, CYBB, SELL, PPT1, OLR1, TNFSF13B, GBP5, UBB, KCTD12, ATP6V1A, RRBP1, GPNMB, G0S2, CD40LG, MRC1, ANXA5, SEPTIN11, PRNP, NADK, RPS29, JAML, CCL24, CYBA, SCPEP1, MCL1, LIPA, S100P, CHD3, SERPINB1, ITGB2, NAAA, RPL5, RESF1, ATP6V1G1, RPL31

Column: pone.0317343.s010.xlsx-Dendritic_reclust-gene
Genes (121): ETV3, KIF2A, NR4A3, BMP2K, IDO1, SWAP70, ZBTB10, LAMP3, PKIB, MPEG1, PLA2G7, CPVL, P2RY10, TSC22D1, FLT3, REL, GCSAM, NET1, MAP4K4, CEP350, KLRK1, CD47, OSTF1, CXCL16, RAB9A, CCDC50, ATP2B1, IKZF1, LIMCH1, GRN, BAG5, FGL2, WNK1, APPL1, DOCK10, NPC2, FTH1, MT-ATP6, SLC26A3, ANTXR2, FABP5, HSP90AA1, SPP1, C4BPA, GPNMB, PLXNC1, PECAM1, LRRK1, DTWD1, NUB1, LYZ, CYBB, RAP2B, LAMP1, HLA-DMB, SPAG9, CTSZ, CST3, ZFP36L1, IFI30, SMPDL3A, CD274, CD74, FNBP1, BCL2A1, STK4, TANK, PTPRC, BIRC3, BTG1, CD44, BASP1, FSCN1, NFKB1, CD163, VIM, RAB8B, B2M, CD83, HSP90B1, CLIC2, ITGA4, GNS, TMEM131, FN1, RESF1, PCNX1, MRC1, TALDO1, GADD45B, TUBA1C, RGS10, RALA, MARCKSL1, FYTTD1, RIF1, SAMSN1, TACC1, PSAP, ABCA9, SUB1, GDI2, CCR7, FCER1A, CTSB, NIBAN1, TBC1D4, CYTIP, CLIP1, PCP4L1, GPR183, FTL, TFEC, SERPINB9, ARHGAP18, SYK, TMEM123, SPATS2L, GOLGA4, MMP1, RGS1

Column: pone.0317343.s010.xlsx-Neutrophil_reclust-gene
Genes (358): PTP4A1, SRSF5, SERPINB1, CXCL1, MAFB, CREBRF, LBR, NUB1, DENND3, BAZ2B, LCP1, LAPTM4A, ANXA1, RAB44, USP32, ALOX5, RGS2, ALCAM, IL6R, STXBP5, SIPA1L1, MT-CO1, PTGDR2, EVI2B, BTG1, KLF2, ADGRE3, IFI6, GRK2, PELI1, MXD1, ZCCHC2, P2RY14, TNFSF13B, NAMPT, MRC1, SAMD9L, MT-CO2, EIF1, APOE, P2RY13, PCF11, TXN, PLCB2, TMSB4X, RPL5, RIGI, ADAMDEC1, PDE4B, DOCK10, MCTP1, MYO9B, GAPT, EIF2AK2, CD47, HERC6, KIAA0232, ETS2, TAGAP, XPO6, KDM7A, SLC16A3, SAMSN1, RPS8, ARL4C, CCNL1, SNTB1, EIF2AK4, TBC1D9, RANBP2, RHOH, GLIPR1, NABP1, DUSP1, PRDX1, ZFP36L1, ST6GAL1, HSD17B11, HYCC1, KLF6, GADD45A, FRY, ANKRD44, SGK1, WSB1, MALT1, ACTR3, YTHDC1, C1QB, KLHL2, MARCO, SSH2, LIMK2, HERC5, CD86, SMAP2, ALOX5AP, IVNS1ABP, RRBP1, COLEC12, LYN, CDS2, RIPOR2, CCDC126, ISG20, CFLAR, STK17A, ISG15, EPB41, SNX10, SOD2, KLF5, IFIT3, PROM1, SLA, RPS2, PYGL, DAB2, H1-10, GMIP, IFIH1, RPL7A, SLC15A4, SRRM2, ITSN2, POC1A, ATP11B, EP300, DDX3X, GNG2, CREBBP, RPS3A, IRS2, NFKBIA, ELL2, RPS24, LAP3, CEP170, ARHGAP10, SF3B1, AHR, RALGDS, EPB41L2, NHSL2, TMEM140, RCSD1, CASP3, RAPGEF2, CERS2, ANTXR2, SELP, CTSB, SH3GLB1, PAK2, RPS6, ARID4B, LGALS3, CTSZ, OAS3, TNFAIP6, TANK, RPS18, IFI27, HSP90AB1, FEM1C, SLA2, LPIN1, ARHGAP26, ACTB, C1QC, SLFN5, NFAT5, SP110, HIRA, ANKRD12, RPLP0, ATP2A3, KIDINS220, SMARCC2, RPL37, C4BPA, CD163, CSF3R, H2BC21, EPSTI1, ERBIN, RUBCNL, NEDD9, CD55, AZIN1, PIAS1, SLC26A3, JAML, RPL7, LMNB1, KMT2E, CYB5R4, KCNJ15, PXK, IGSF6, STK17B, NUDT4, IRF2, NCR1, RB1, ZC3H11A, RPS20, STAT1, VNN1, BASP1, CSNK1D, RBBP6, SH3BP5, IL1RN, CEBPE, RBM25, CNOT10, RESF1, SAMD9, PHACTR2, GPAT4, UBB, TGM3, KAT6A, SELENOT, FOSL2, TXNIP, IFIT2, CTSS, ADAMTSL4, RNF213, CXCL10, FAR1, CCR3, GPNMB, LONRF3, BIRC3, APOBR, LYST, SAT1, GLS, FAM117B, ZNFX1, CRISPLD2, RPL9, FNDC3B, DENND5A, UPB1, CLEC4E, ITGAM, PICALM, SRPK2, NSRP1, PRRC2C, DENND11, SMAD7, TREM1, CASS4, MSR1, GLCCI1, TRPC6, ACSL4, HSP90B1, SELL, TSPAN8, SDCCAG8, DNAJC13, PRKCB, CD53, FNIP2, IDO1, CCL8, CYBB, SPATS2L, NIPBL, CYBA, PLEK, H3-3B, VSTM1, MMP1, CYTIP, MX1, TNFSF10, ITGA7, CLINT1, ITM2B, SQSTM1, TMEM150B, BHLHE41, ANKRD11, FOS, RSAD2, ACTG1, IFI44, DHRS7, JMJD1C, SRGN, GCA, IFIT5, MORC3, TMEM154, ARRDC3, RPL27A, OAS2, NT5C3A, RPL39, HRH4, ANXA2, ADGRG6, CHD2, PM20D2, AIM2, DCSTAMP, GBP6, TOB1, CCRL2, TFRC, CLK4, CSTA, CYTH1, RPL4, FMNL1, PIK3CD, ATOSA, VIM, AGPS, DDX60L, PLAU, TUT7, BHLHE40, TOP1, SON, SLCO3A1, SYNE1, SNX13, TRPM2, EEF1A1, ADGRE1, RHEX, SCPEP1, PSAP, HCAR1, SORL1, ADAP2, FTH1, SDAD1, ZNF281, DDX6, IL1B, CLIP1, N4BP1, TRIB1, SPEN, ARHGDIB, IRAG2, IFI44L, GBP5, MCL1

Column: pone.0317343.s010.xlsx-Mast_cell_reclust-gene
Genes (72): HSD11B1, CYBB, CYP7A1, MSMO1, CD74, CTSZ, ACSL4, MARCO, MTARC1, HPGDS, TMSB4X, HMGCS1, LAMP1, APOE, ACTB, C1QB, CLINT1, REEP5, LAPTM4B, SULT1C4, PRDX1, SRGN, CD163, IL33R, B4GALT6, LMO4, CYP51A1, SMCHD1, MS4A2, SAMD9L, FTH1, S100P, ITGB2, LGMN, IGF2, CTSB, SLC18A2, FABP5, CD68, GPNMB, TXNIP, PDE1C, GIMAP7, SELL, C4BPA, GNPTAB, LTA4H, PSAP, MSR1, KIT, FCER1A, AKAP9, MX1, SERPINB1, FTL, PLCB4, ANXA2, LYZ, MT-ND2, COLEC12, COBLL1, C1QC, GRN, IFI27, RNASE6, PLBD1, IFI6, CTSS, RAB27B, MRC1, PRKAG2, RHEX

Column: pone.0317343.s010.xlsx-Purified_mast_cells-gene
Genes (198): ASPH, SPAG9, TSC22D1, CCDC50, COLEC12, PPM1K, REL, GPNMB, MSR1, HCAR1, FABP5, MARCKSL1, IDO1, IFI27, IL4I1, CD47, HMOX1, SORT1, CTSB, MS4A2, MYL12A, MRC1, TYROBP, G0S2, CYBA, B2M, S100A4, PLXNC1, PTGR1, NUB1, BASP1, TMEM123, PREX1, BMP2K, S100P, RHEX, PTPRC, ALDH2, RAPGEF6, CXCL16, NET1, TSPAN13, ZNF608, UCP2, NAV1, CD163, PLBD1, RGS1, CCR7, LAPTM4A, FCER1A, GCSAM, NCOR1, SERPINB9, ATP2B1, HSPA4L, CTSZ, ADD3, ITGA4, CCDC88A, RRBP1, CD83, ANXA2, RNF130, CXCL14, ADAP2, CLIC2, TMSB4X, DAB2, TMEM131, IFI6, KIT, CD36, LITAF, TNFRSF9, HSD11B1, ABCC5, RAP2B, ACSL4, LAMP1, SH3BGRL, STK4, ITM2B, FTL, PLA2G7, CD74, SMC4, PCNX1, CEP350, RPS3A, KIF2A, SIGLEC1, SAMD9L, LAMP3, C4BPA, SERPINB1, PECR, MTARC1, ALDH1A1, LIMCH1, LRRK1, TBC1D4, PDIA3, TPM4, CTSS, BIRC3, PSAP, MAP4K4, PRNP, CDC42EP3, ITGA7, LTA4H, GRN, SELL, ATP6V1A, TRAFD1, RPL5, FGL2, RAB9A, RTN4, ITGB2, GNPTAB, CDKN1A, SCPEP1, LGALS3, FSCN1, RPS12, CLEC12A, MKLN1, SLC49A4, HSD17B11, GATA2, FTH1, OLR1, NPC2, SMAP1, ETV3, RALA, TNFSF10, TSPAN33, HPGDS, PRDX1, LYZ, SAMSN1, BCL2A1, NR4A3, CST3, KCTD12, ZFP36L1, TANK, AHNAK, MT-ND1, CYBB, SDAD1, C1QB, LGMN, ST3GAL6, LCP1, LMO4, TALDO1, MT-ND3, APOE, GPR183, RAB8B, CEBPB, MT-ND5, FCER1G, RNASE6, NFKB1, NCOA7, APPL1, ACTB, SLC26A3, CENPF, JUN, MARCO, NADK, MT-ND2, TOP2A, SULT1C4, MT-CO1, BHLHE41, CYP7A1, CD68, ACTR3, CD164, SDCBP, WNK1, C1QC, CYTIP, APP, HSP90B1, EMP1, NRIP1, GPR155, NIBAN1, MT-ATP6, BTG1
